Paper: PMC9118695
Source: Rummagene, which extracts columns of genes from supplementary tables. Genes are given as human symbols even where the study used another organism, and not in the table's order.

Column: 13148_2022_1281_MOESM1_ESM.xlsx-Table_S3-Unnamed_5
Caption: sequence genome coverage in targeted regions for these 94 samples was 25-fold (Additional file **1**)  Additional file 1: Table S1. Sequence statistics for the GH samples. Table S2. Correlations between DMC ratios and other meta data features. The ratio of CpGs showing > = 10%, > = 20%, > = 30% methylation level changes against other features. Table S3. Full list of response DMCs at p value < 1e−4. The chromosome and position of CpGs, regression p value, beta value (coefficient), and the annotated closest gene information (including genomic Annotation, Distance to TSS, Gene Name, Gene Type, and Gene Description of the closest gene) were provided. Table S4. Full list of response DMCs at p value < 1e−3. The chromosome and position of CpGs, regression p value, beta value (coefficient), and the annotated closest gene information (including genomic Annotation, Distance to TSS, Gene Name, Gene Type, and Gene Description of the closest gene) were provided
Genes (189): LYVE1, AHRR, USP29, KLRG2, RASGEF1A, TGFBRAP1, SLC2A12, PPP2R1B, LINGO3, NXPE3, KCNE2, CD53, FOXN1, RFX8, GAN, PDE4B, MEX3C, DIS3L2, ULK1, UVSSA, NPLOC4, IL16, SESN3, CAV2, DIO3, LRRFIP1, BBS2, FXN, MCOLN2, BARHL2, IRX6, GPR84, CFAP58, TIMP3, DST, RXRA, SLC40A1, TRPC3, ZNF284, DMRTA2, DVL3, LEFTY2, STN1, FOXA1, SKOR1, CAMTA1, CBX4, ALPI, GRAMD1B, CIMIP1, VSIG10L, ZNF395, MGMT, UNC5C, YBX1, RASGRF1, FRAS1, ZNF670, N4BP1, IQSEC1, SNED1, KLF2, RGS6, CDH11, BORCS8, DOP1A, TREH, FLRT1, HNF1B, CYP1A1, ATOH1, SLC38A12, PARD3B, ADAM8, PXK, CNIH3, PPIF, STRA8, ZSCAN18, COL23A1, TBX18, ZNF787, PITRM1, TTC39A, KCNG3, CDHR3, KDM4B, DHX35, NEU4, EDDM3A, TJP1, ALK, TSPAN9, TUB, AMZ1, ASPG, SLC15A4, NIPAL3, GPATCH2L, RIN3, VIP, TNFSF15, GSX1, NFKB1, EFNA2, ARHGAP23, TAF1B, MAB21L1, TIMP4, MCIDAS, HLA-C, NXPH4, MN1, TMEM200C, ALOX12B, MEP1A, GRAMD2A, CCN3, PPA2, PIP4P2, CCDC17, CLIC1, F3, VGLL4, LGALS3BP, WDR19, SLC22A31, ELOVL5, KCTD3, PGCKA1, POU3F2, SELP, ZMYND11, NTF3, SKI, RNF220, CPT1A, PRUNE2, AHDC1, CYP2W1, FEM1B, PGPEP1L, TMEM120B, S100B, GATA4, OAF, SH3BP2, ZNF860, EHBP1L1, QTRT1, FOXB1, MRPL24, RNASEH1, TK2, CBLN1, ESYT2, EPHA8, PAX2, TMCC3, CLPTM1L, LY6G5B, RAP1GDS1, KCNMA1, MTHFD1, MYRF, HLA-DQA1, SOWAHC, POMK, LMO1, COBL, MYO15B, IRAG1, GDF9, LRP3, TNXB, FCRL5, SNX29, BMAL2, S100A6, DNMT3A, DUSP4, TOX3, SHKBP1, HCN4, ANKLE2, CDKN2B, HDGFL1, DBN1, ETV3

Column: 13148_2022_1281_MOESM1_ESM.xlsx-Table_S4-Unnamed_5
Genes (1639): IL1B, MC5R, NKX2-5, MTIF3, SEPTIN9, TNFRSF19, PPP2R2D, ZDHHC7, FBXL18, RIN1, DOCK10, NIPAL3, GALR2, VWCE, BANP, DFFB, PPL, GATA4, ZNF587B, DMRTA2, ROBO1, FSTL4, TIMP3, PCDHGC5, MKX, FEM1B, CORO1B, SIPA1L1, EHMT1, GRIA1, CTBP1, TCF24, MLF2, TMEM9, ARHGAP40, KCNA6, ARHGEF37, BTBD19, MT1HL1, ADAMTS3, CAMTA1, KIF5C, EPHB3, GPR68, TIAM2, PPP2R2B, FRMD3, TBX4, TRAF3, NEU1, CGB7, RCSD1, ZNF718, CYP11B2, RALGDS, ESRP1, CALB2, CALHM1, TUBB8, DUSP15, TP53TG3, LCORL, LAMA5, UPK1B, CYRIA, TRIM47, RNF17, MLLT3, YBX1, KCND2, MSX1, ANKLE1, MBOAT1, HNRNPD, C9orf57, TMEM45B, LCN6, SLC2A10, SSH1, PPP2R3A, WDR19, CR2, KCNH8, RIN3, TRNAU1AP, DNAJB12, DRD5, COL4A1, C17orf78, SFSWAP, RAB11FIP5, TRAPPC14, DPP6, MTUS2, RSBN1, S100A6, NT5E, ZFAND2B, CBFA2T3, HDGFL1, RASGEF1A, TLCD3A, CNPY1, MRFAP1, PDE4B, CPEB1, TBX1, EFNA2, HTRA3, TPTE, FBRSL1, PDE4D, MPDZ, TMEM219, CLXN, KIAA0040, CELF4, HLA-DRA, CBLN1, HSPB1, IRX1, CLCN7, PCGF6, GCNT2, JPH1, TFG, SGPP2, FRAS1, RPL5, FBXO16, HRH1, PIP4P2, ABCG1, PHF1, FAM167A, STOX2, SMPD4, IFI30, SLC46A2, HOXA13, ZNF722, PLEKHG1, PIK3R2, WARS2, CDRT15, ODAD1, CABLES2, ULBP3, RASGRP4, ZP2, PANX2, LY9, RASA3, IDI1, MDC1, CELSR2, NEURL1B, LRFN5, FLT1, RGS12, BLVRA, HASPIN, UNCX, ITGB6, ERICH1, ANXA2R, TXNDC2, USP19, HHIPL2, VIPR2, C19orf25, USP29, CRY1, GABRG2, SMIM12, FAM53A, DAGLA, TUB, SYT4, NUP37, APBB2, CXCL1, GET4, DNMT3A, ATOH1, H2AC16, TGOLN2, LIN7B, GABRG3, GNAI1, PREX1, EPN1, ADA2, GIT1, ARHGAP23, TMEM243, TNFRSF6B, ANG, HSPA12A, NTF3, RC3H2, CLSPN, BBC3, RTN4, ANO3, AP3B2, SMARCA4, KCNT2, ATP5PO, ZNF610, FAM167B, MSH6, GDF6, ARID1B, FZD2, PANK4, ZNF716, CARS1, RARB, S100B, OXT, YPEL1, CXXC5, CACNB2, PDE9A, ZNF648, TRAPPC2L, SLC24A3, HDDC3, TMTC2, IFFO2, CLEC16A, NKX3-1, TENT4A, JAK1, LATS2, PTH2, AIP, NRARP, MGLL, PPIF, MAB21L4, CSF2RB, C11orf87, RNASEH1, ZNF407, VPS53, PODXL, HOXB13, IRX6, DYTN, NAV2, KLHL29, TBX3, ZNF317, ANO2, NAA20, APOBEC3D, RSPH6A, ACTB, FIGNL1, AQP12B, MED13L, RASSF2, ASPSCR1, GATA3, DNAH14, GRP, CEP295, STK39, ADGRB2, GLTP, TMEM200C, PPP2R1B, ALPP, PTPN14, ALOX12B, KRTAP10-4, GAD2, BORCS8, POMC, TBX5, LDHAL6B, TGFBRAP1, ZAP70, ZDHHC11, ARHGAP39, KCNAB1, FBXL14, ELL, TMEM17, VGLL4, FAM131A, GATA6, VIP, PPARD, CRMP1, SCARF2, GSX1, PTPRT, MAB21L1, PTPN12, TSHZ3, C18orf54, PXDN, ELN, RNF150, ST3GAL1, SMAD6, FMN2, FURIN, ARMC7, ZNF395, NEUROG2, DMBX1, PCDHGA8, GRHPR, GAN, NAXD, RIOX1, NXPE3, ZNF48, PLD6, PPP1R12A, KDM8, SSR1, KCNS1, GPR35, GBE1, UNC5C, GPHN, TACR2, ISOC2, CACNG5, DYNLT1, USP54, TJP1, TCHH, TRIOBP, OR1F1, DOT1L, ST3GAL4, CDC7, PAX1, UBR7, PRDM13, SCARB1, EIPR1, CCDC150, PSMC6, ZCWPW2, SEC16B, RIMBP2, SNX13, CAPZA2, RAC2, CPEB4, P2RY12, ADGRA1, KCNQ1, SIAE, MPZ, AFG3L2, SLC12A9, TPK1, TNK2, STMND1, DIO3, ZBTB41, DAAM2, CACNA1C, CCT8L2, FBLN7, FGF1, HEY2, OR2H2, IL12RB1, QTRT1, PRELID3A, MSH2, RPL38, TFAP2C, IPPK, HAPSTR1, BRF1, CIMIP1, NTM, POU3F2, CD58, ZCCHC14, PBX3, COMT, CASTOR1, IYD, RTN4R, AACS, ATP2B1, FGFBP3, MCOLN2, NCK2, TPO, RNF115, CDC42BPG, TNR, SELP, CHMP1B, FAM161A, NUP210, FXN, ZNF800, CCND2, PTBP1, WIZ, MCCC1, ME1, NKX2-6, TENT5C, RHOH, SNAI3, GGA1, DVL3, RRM1, POM121L2, GDF9, TBC1D10A, ZNF69, SCN11A, HSPG2, VSX1, SUN1, POU5F1B, SNN, MCM3AP, SYT8, FAM24B, ZNF284, COQ2, MLX, MEX3C, FOXN1, C14orf132, KLF2, SH2B3, LTK, SORL1, GFOD1, RNF38, GASK1A, MAD2L2, PCSK6, LPAR5, CCN3, ADTRP, CYYR1, SLIT1, CLIC1, TSSK1B, SLC22A31, MTA1, HMGCR, TOX3, BCL2L10, HSP90AA1, ERBB4, PITRM1, DHX35, CPT1A, PTMA, PAQR5, APOC1, ADI1, RYBP, PRTFDC1, HLA-C, THSD7B, KLF3, RAMP1, ARFGAP3, WNT7B, CYTH3, NFATC2, C6, SDR42E2, RBPMS, FGF21, OSBPL1A, TMEM210, MTHFD1, TIMP4, PCDHGA9, GZMM, MYRF, GRAMD2B, GPATCH2L, C2CD4A, DOK6, OR52B4, CORO1C, MUC20, PLEKHD1, SOST, SACK1F, GABARAP, USP3, ST8SIA6, INO80, CAT, BCL6, TTL, ADGRF3, SLC5A7, ADAM9, COL5A1, LRRC4B, NPB, LIPG, DMRT1, CAMK2G, ANKRD33, SPI1, LDHD, IRX5, STIM1, NEU2, CHGB, TSPAN9, WDR11, VPREB1, POMK, CAV2, COPG1, ZNF518B, IRS2, SPATS1, ZNF611, LHFPL2, AGK, OTOP2, VPS13C, C1orf115, NENF, MESP1, DDX11, ADGRD1, CYP1A1, HAS1, ZNF670, FAM120B, RPS6KA2, RNPEPL1, BARHL2, GPER1, KY, PAK1, SLC38A12, RPL24, ADHFE1, NSMCE4A, TTC34, LRRN1, CACNG7, MSX2, RASSF7, PITX2, CAPRIN2, ELFN2, HTR2A, DICER1, SIRPG, ZNF197, PCDHA11, TTC6, HCN1, MCF2L, TRIM29, INSM1, SUSD5, C14orf119, ING5, LTA, LRBA, TRHDE, CCNG1, STX18, TTYH3, CLIP4, CUZD1, NSRP1, ACER2, SESN3, ACTR10, IFNAR2, RASGRF1, LHX6, RGS9BP, AP1AR, ADCY8, BCAR1, YPEL4, ZNF778, ATCAY, CALY, RUVBL1, TRIB1, ZFAT, FOXK1, LSM14B, APBA2, MEF2A, FBN3, SIGIRR, GSTA3, PPA2, CPZ, ACTRT2, ZNF322, NBPF3, MAP1LC3B2, LRCH1, RETREG1, RFX4, NDUFV2, CXCL3, PAQR8, ODF4, FBXO7, VSIG10L, LMX1B, RAB32, GDF7, SPTBN1, ADAMTS8, C11orf42, PTGER4, SOX18, FAM153A, ULK1, KCNMA1, PCMTD1, UBE2I, ATP8B2, NSG2, TMC7, NUDT12, REM2, DCLRE1C, CDCA4, DLX6, TBX2, H3-3B, ACBD5, FYN, MYO9B, ZNF704, ALDH4A1, STX16, ZNF264, PRLHR, RNF138, LRRC14B, PIK3CB, ZBTB6, KRT18, C2CD4C, ADSS1, QPCT, STK32C, SREBF1, CILP2, MB21D2, PTCH2, TEX51, TK2, CDKN2B, PROSER2, TLR5, EHMT2, MRPL23, MAPK14, ARHGEF10, CYTH1, NOS1, KLRG2, ABHD17A, ENTPD5, PHYHIP, KIF26B, PLSCR2, PDHA2, CSMD1, ISL2, ZIC2, NDUFAF6, HMX1, CTXN2, INO80D, FCHSD2, NCOA1, PNMA8B, CDKN2AIP, BHLHE23, PNPLA7, SLCO4A1, SOX8, GJA10, MGST2, ZFP36L1, NHLRC3, CROCC2, RAB7A, CCR4, ARHGAP8, THSD7A, MYO7A, ZNF184, PABPN1L, NSMCE3, RGPD3, TMEM120A, DEGS1, MRPL24, SOD3, GOLGA3, SMTNL2, CDKL1, CYP2W1, URAD, KDSR, HS3ST4, ACSL1, SLC27A4, PARD3B, OGFOD1, CCDC171, SHKBP1, TPI1, CYP4F8, PRKCZ, SIGLEC15, FOXA1, FOXP2, UNC13D, ENGASE, ZC3HAV1, GJB2, MYH9, NHLH2, CLDN4, NME2, GNB3, ECHDC2, ELK3, PAX2, PLEKHG4, PAM, IL17RA, FMNL1, PRKCE, EDIL3, PSD2, ANKS1A, CRYBG2, MCHR2, KCNG3, PPP1R35, TWIST1, MORC1, NEU4, DCAF4, DYNC1I1, TIFAB, EPB41L4B, STN1, GIMAP8, CWH43, SP6, SLC1A2, RGS7, NKX6-1, PLEKHA2, DRD4, GRAMD2A, TUBB4A, LHPP, FLRT1, IL21R, TDRD5, SNX29, RHNO1, FBXW2, ETS1, LHX3, SUSD3, SORCS3, TAS2R19, CELF2, ST3GAL2, CDKN1A, SCIMP, ZNF529, GRIN2C, CHST12, ZNF66, D2HGDH, SYNJ2, PELI2, LTB4R, ANO1, UPF3A, SLC29A4, GAL3ST2, TCERG1L, MRPS33, CAPN14, OSR1, SBNO2, GPS1, KCTD3, CCDC85C, RUNX1, LYVE1, TTC4, ESRRG, UTP18, NR2F2, TSC22D1, SOCS1, FBXO32, NOVA1, EMP2, LGALS3BP, INHBB, RBPJL, LAMB2, ZNF620, ABHD13, CCDC71L, ATP5F1A, TDRD7, AKTIP, ABCG5, PTPRE, MAFA, MYT1L, SLX4, MIMS2, VGLL2, SPRING1, AUTS2, CHRNA4, UPF1, ACSF3, TBX18, CDC50B, GALNTL5, EPS15L1, ARRDC3, CAPRIN1, LRRC30, MFAP2, SLC15A4, KIZ, HLA-DQA1, TXN2, NFKB1, SRCIN1, ERGIC1, TREH, CLIC5, NOTCH1, CUL2, TOR1AIP2, PGPEP1L, GPR84, PTTG1, AQP1, SAMD5, GRAMD4, GPR85, MCIDAS, ADAMTS1, CST5, DST, EIF3K, PHLDA2, GSC, RBM24, CEP295NL, RFXAP, CNGA3, C1orf174, ZNF831, MLLT1, ZNF276, YPEL2, LY6G5B, ARSB, ETV3, TACC2, ZNF875, CEBPD, TRPM3, EIF1, ZNF483, GOLGA7, HS3ST3B1, PLD4, PLB1, RAB31, ARHGAP20, BCCIP, ITPKA, PAX9, CNIH3, CD82, CHRM4, GGPS1, ACTN1, PTPN18, SPRY2, TUBB3, SPOCD1, PPP1R2, CCDC172, ACTR2, RAET1G, FAT1, FCRL5, SLC39A10, GOLT1A, LIMS2, PFKFB3, ARC, KDM4B, HHIPL1, CMIP, PRKAG2, GLRX, SNED1, SPSB1, GPX3, TMEM217, ZNF239, CSF3R, TLE1, SLC40A1, MTFR1L, TRAPPC10, CDX2, TRAP1, BHLHE41, MYO1E, SLC2A12, MAGI1, ANKRD55, IL2RA, AKR7A3, SLC25A48, JMJD8, RIPOR2, ACAP2, SLC39A3, SCRG1, CEBPA, ARSG, SCAND3, ELAPOR2, MOV10, TPST1, TMCC3, SPON2, SPMAP2, AADAT, NEK6, SAMD11, RGL2, IRF4, HSPB7, MVB12B, PRRT1B, ADAMTSL5, SORT1, TRIM43B, COLEC11, SLC9A3, DEFB136, SYT10, IMP3, CAV1, AK4, CCDC169, PIEZO2, ETV6, ITGA9, SHH, CAMKV, RANBP1, PALM2AKAP2, TAL1, NLRP6, C2orf72, ZNF729, RUSC1, NRN1, KPNA2, EEF2KMT, CD81, DNAH2, LHX2, RCAN3, AGT, MGMT, COX4I1, TSGA10, KCNE1, CPNE5, NME7, CACNA1I, GRAMD1B, RNF152, SARDH, KCTD18, LAMP3, PDE8B, ABTB1, UBE2S, CFAP99, TTC39A, IRF5, MEAK7, SDC2, GFRA2, LMO1, FTH1, KCNK10, ASCL2, EPOP, HEYL, IQSEC1, WDR20, DYNC2I1, DIS3L2, GPR180, NOP53, CAMK1G, SPRYD4, CLEC4G, AHRR, NOS1AP, POU4F1, PID1, FAM171A2, WNT7A, TLL1, PDPR, RNASE12, DNAJC8, ELOVL5, WNT3, NKX6-2, CDH4, ALG10B, PAX6, PLCB2, BCR, THAP1, DOCK5, FOXP1, ENOX1, SNAP47, BLVRB, GPR107, NRP1, GRN, RHBDF1, RFX8, ERCC6L2, PIK3R3, NR5A1, SH3BP2, ZNF860, BBS2, CLDN9, H3C3, SCN4B, MTDH, DNASE1L2, SVEP1, CHD3, GJB6, TMEM39B, GSN, LMAN1, GOLGA6L2, ZNF331, DLD, EMILIN3, FAT3, TRIM6, GPC1, SAMD10, DCAKD, SMOX, PIGG, TFAP2A, SMARCB1, HDAC7, SAMD4A, MOV10L1, ENTREP1, LPCAT3, RCAN1, CYB5R3, TRPC3, STK10, FST, MRPL28, PLD1, FMOD, MYCBP, SKOR2, RAB11FIP3, MYT1, ESYT2, EXOC5, TIMM44, LCMT1, KANK3, TUBB6, TMEM174, PLEKHG3, TALDO1, EEF1AKMT1, SLC44A4, PRUNE2, IRAG2, DAB1, HAAO, MYO5A, SOX1, CHAT, THEM4, EOMES, PXYLP1, GGA2, CNOT11, TSNARE1, STT3B, AGPAT2, SKA3, MEP1A, SPARC, NXPH4, STARD3, UBE2E1, SOX17, LYPD1, ASPG, SSTR5, CFAP77, TEF, RMI2, CYREN, NFIX, PDLIM4, ALPI, CD53, ADIRF, TPTE2, SETD1A, RNF133, MT1F, CFAP58, KCNJ11, GLB1, MAP2K6, EHBP1L1, MDFI, CRACD, TOP1, GPR156, TCF21, ADCY3, NOL11, EEPD1, SKOR1, BCL7B, QSOX1, NPAS4, PHF21B, SLC4A2, NDC1, SLC32A1, UBAC1, SKI, CPNE2, PLCL2, FAM78A, DPH3, SESTD1, RREB1, ANK3, PGBD5, CHAF1A, CCN1, CCDC17, YBX2, IRF2BPL, FLT3, DLG2, GOLGA5, COL23A1, CTPS1, TTC1, HTR7, SH2B2, DYSF, SBK2, NTN1, FCN1, ANGPTL1, HEG1, IL7, HOXA9, NVL, SFRP4, CIROZ, STRA8, AHDC1, CBX8, ASAP3, FUZ, SLC45A4, PWWP3A, FGFRL1, OR2V2, TSC22D4, TCF4, SMAD7, GMEB2, EPHA8, DNAI1, MEGF6, AGO2, CHSY1, ZMYND11, PSME3IP1, LEFTY2, ADGRA2, DBN1, CDV3, TBCEL, HOXC12, UMODL1, IL16, PSMA7, NDUFAF2, ZFPM1, UVSSA, CRTC3, COL9A3, LOXHD1, PLA2G7, PACSIN1, RRBP1, ZNF423, KCNMB3, ETNPPL, FOXB1, CALCOCO2, PXK, NPW, PPP1R10, SULF2, OR4C46, NPIPA7, ZYG11A, EVA1B, BAIAP2, ECD, TNFSF15, CD86, ACOT4, NFASC, TKT, THBS2, TLR9, UTP6, CNOT6, BDKRB1, ITGA6, PGCKA1, ITGB2, TMEM120B, KCNQ2, SLC35D4, ICAM3, FAM181B, SYCE1, SLC13A2, STXBP6, GLT6D1, UBE2J2, FZD8, S1PR3, PBX1, AMZ1, ZNF787, DOP1A, RNF111, AFDN, CD38, TFAP2B, RADIL, CHPF, CYB5R5, PGAM2, TBC1D19, TBL3, FNDC3A, C12orf76, RAB6D, ZBTB25, PCM1, ALK, PDE6B, IRAG1, SMAD9, BSND, CLIC6, SIM2, MATN2, KCNS3, NR1D1, PIK3CG, ITGA4, CSRNP1, NPHS2, MUC2, PPCDC, TMC6, COMMD7, STARD13, NRIP1, WIF1, TULP1, EML1, GPR37, SRPK1, LINGO3, LRP3, PRDM5, MRPS6, SEMA3F, ENDOV, NPY, NTMT1, ADAMTS20, RAB3IL1, NPLOC4, TMEM132E, FAM181A, MN1, NR2F1, TFDP2, SALL3, DOCK6, ALKBH8, HOXD13, DHCR7, TUBA3E, TIMP2, PRKD3, C6orf141, G0S2, THBD, FGFR1, NXNL1, KCNE2, RNF44, SLC16A9, AMDHD2, FIBCD1, RASD1, LMO2, COL11A2, ANK1, SIX1, SHE, SPECC1, RNF144A, KCNJ12, ADAMTS17, MGA, PRDM2, LINC02210-CRHR1, LHFPL7, CYP26A1, RGS6, IGSF9B, DDR1, AVP, GRIN1, DSN1, FIGLA, GPI, TMEM270, OAF, NOL4L, IRX2, HINT3, ZC3H12C, MOAP1, DPYSL4, SORBS3, ADGRG1, TMEM233, HNF1B, GRIK4, ITGA3, EEIG1, SNX19, NLRP11, CCNJL, FOXN3, PLEKHG5, SHOX2, RGL3, POU5F1, METRNL, EDDM3A, DLK1, NBPF1, YKT6, PERP, PPP2R2C, TCF3, KLF15, EEA1, BCL2, CDH7, MTNR1B, YWHAZ, FGF14, TTC17, DUSP8, BABAM2, PARM1, CCDC89, UMOD, GID4, CFAP184, DUSP26, ZNF703, ETV3L, POLM, PHACTR3, PTPRCAP, NEUROD2, CALCA, LRIG3, KLF7, F3, MTUS1, SPACA9, MYO15B, GRIK3, GRHL3, PPA1, CYP2J2, BCL2L1, TMEM82, FGFR4, CBX4, SLC27A3, N4BP1, CLINT1, DRD1, SYT7, SHISA2, PGGHG, MICALL2, RTTN, CYB5R1, RAP1GDS1, RNF20, PCDHB14, ZSCAN18, ITPK1, POLE, SPIRE2, CDHR3, CLPTM1L, LHX5, EN2, C4orf36, OAZ2, ANO7, LRRTM1, KRTAP1-1, MAF, MICAL2, NFATC1, TERT, CDH2, JAKMIP1, FAM168B, CYTL1, KANK4, XKR5, GALNT12, LRRFIP1, PTDSS2, PARS2, NKX3-2, CELF5, GRID2IP, SYTL3, TNXB, TRAM1L1, RASAL3, ADAM23, ASXL2, TAF1B, TRMU, OLIG3, ANKRD13D, A1BG, SLC43A1, SIRT7, FZD1, PROM2, SMPD1, RBFOX1, HCN4, SLC45A1, EIF4G2, CACNG8, TMEM200B, ANKRD33B, ALX4, NFIC, MEOX1, SCTR, NDNF, RIT2, LDLRAD1, SOWAHC, GALNT17, BCL11B, XRN2, TFAP2D, RSPO1, DKK2, LYPLA1, ISLR2, TBCD, BMAL2, POU4F3, ONECUT1, XBP1, VSTM1, OR1E2, CDH11, THUMPD3, HOMER3, FRMD4A, CENPM, ZNF266, PIWIL1, CNTLN, SRGAP1, EFTUD2, COBL, RXRA, PTPRJ, RHPN2, NARS2, KCNJ3, KLHL14, DBX1, WNT2, DNMBP, VPS8, ERG, NEUROD1, S1PR1, BARHL1, ANKLE2, PHGDH, ACTR3B, PAX7, SLC39A11, HS6ST3, EDN2, NHLRC1, ADAM8, WWOX, ARL4C, PCDHGA5, NAPA, PACS1, MAD2L1, UBE2N, CHD1, INPP5A, ADCY5, HMGB1, NDRG3, DLGAP3, FAM120A, PARVG, HIPK4, BMPER, PELO, BIN1, PCDHA10, DUSP4, ZNF98, LY86, CFAP20DC, TUBB2A, EPHA10, HK3, RNF220, RIPOR3, FAM81A, SPART, C6orf132, SIRPB2, ATP4B, CENPF, NCR2, CCDC174, ELOVL3, RIOK3, ZNF428, MAP9, ATOX1

Column: 13148_2022_Article_1281.nxml--Gene_Name
Caption: treatment, treatment duration and differences in blood cell proportions before and after treatment. Figure **2**  The top 20 response DMCs list with p value < 1e−4. The response DMCs were sorted by the p value. CpG chromosome and position, regression p value, beta value (coefficient) and the annotated closest gene information (including genomic Annotation, Distance to TSS, Gene Name, Gene Type, and Gene Description of the closest gene) were providedMEX3CMIR4257STN1MRVI1LINC00880SLC15A4DMRTA2BBS2POU3F2MIRLET7BMIR6731SNED1KLRG2LINC01094TK2CPT1ATRPC3LMO1MIR455DVL3
Genes (14): DVL3, DMRTA2, BBS2, MEX3C, POU3F2, STN1, LMO1, TK2, IRAG1, SLC15A4, CPT1A, TRPC3, KLRG2, SNED1
